Paper: PMC12735710
Gene lists read by software from the paper's tables and supplementary files (Rummagene). Names were converted to human gene symbols, whatever the organism studied; row order is not kept.

Column: v1.xml-Table_1-Gene
Genes (37): PKHD1, SLC34A3, HOXA13, EVC, PKD1, HNF1B, GCKR, LRP2, PCK1, RAB34, ALDOB, EPB41L5, ATR, CYP24A1, GRHL2, P2RY2, IFT38, WDR72, ACTN4, NRIP1, POC5, MITF, FNIP1, APOE, HNF4A, SLC4A1, ELN, SLC6A19, COL18A1, MST1, DEPTOR, ERBB4, SHROOM3, CLDN8, TFCP2L1, ATP6V1B1, GATA5
